Source: Rummagene, which extracts columns of genes from supplementary tables. Genes are given as human symbols even where the study used another organism, and not in the table's order.

Genes (10): F2 F5 F12 ATP5PF F8 F3 F9 F10 F11 F7
Column: polymers-14-01504.nxml--Formulations
Caption: The kinetic release properties of the developed formulations are reported in **Table 2**  Kinetic release properties of the developed formulationsF1F2F3F4F5F6F7F8F9F10F11F12F13F14F15

Paper: PMC9027688
